Paper: PMC12013076
Gene lists read by software from the paper's tables and supplementary files (Rummagene). Names were converted to human gene symbols, whatever the organism studied; row order is not kept.

Column: 40246_2025_Article_748.nxml-Table_3-Gene
Genes (5): TET3, TBCD, POFUT1, SMAD6, TMEM260
